Paper: PMC9084188
Gene lists read by software from the paper's tables and supplementary files (Rummagene). Names were converted to human gene symbols, whatever the organism studied; row order is not kept.

Column: Table_4.xls-Sheet1-Gene
Caption: each reaction at least three times. The information about the primers is provided in **Supplementary Table S4**  The qPCR primers for mRNA expression of the six genes  Click here for additional data file
Genes (7): MSMO1, HMGCR, HOXA10, HMGCS1, GAPDH, SQLE, EBP
